Paper: PMC11064197
Source: Rummagene, which extracts columns of genes from supplementary tables. Genes are given as human symbols even where the study used another organism, and not in the table's order.

Column: ao3c10316.nxml-Table_1-primers_sequence_5_-3
Genes (11): GSK3B, CDKN1A, CDKN2A, ABL1, ACTB, MAP2K1, MAPK14, ITPR1, PTEN, TWIST1, PTPN1
